Source: Rummagene, which extracts columns of genes from supplementary tables. Genes are given as human symbols even where the study used another organism, and not in the table's order.

Genes (15): PTPRC ELOVL7 ACACB TNNC2 CD36 PLN COL6A6 TRDN CD163 FCGR2A MYH2 COL4A2 GLUL MYH11 MS4A6A
Column: KADI_10_1933297.nxml--Hub_genes
Caption: 4 showed the expression level of hub genes in normal human organs by FunRich. **Table 3**  The hub genes miRNA expressed in normal adipose tissue using BioGPS and related disease by CTDTRDNPLNMYH11COL4A2COL6A6ACACBGLULELOVL7MYH2CD36FCGR2APTPRCCD163MS4A6ATNNC2

Paper: PMC8183531
